Source: Rummagene, which extracts columns of genes from supplementary tables. Genes are given as human symbols even where the study used another organism, and not in the table's order.

Genes (335): PRKX, NCOA6, IKZF2, TACC1, NELL1, ACKR1, PRAMEF12, ZC3H12D, NEGR1, BLK, BCL9L, CARHSP1, MKNK2, EOMES, ALKBH7, SNX18, STAT2, C1orf21, COX4I1, BACH2, HAS2, NUCB2, OSTM1, AP1M2, CAMKK1, SMCHD1, BTN3A1, SART3, CMTM6, APP, PLPP1, AIFM2, SMARCD2, APOBEC3H, ALPK1, VKORC1L1, PARK7, SGSH, ZCCHC9, NINJ1, STX8, CEBPD, SPCS2, MX1, SV2C, GBA1, FAM120AOS, NOC4L, HOPX, TTC14, ASF1B, CARD6, SCAMP1, GTF3C2, TRIM22, SIPA1L1, B2M, TGM2, MMP9, CTU1, IL12RB2, TAPBPL, ANKRD44, ANXA2R, CYP2S1, MAP2K7, EXTL3, TNPO1, ARFGAP3, NPR2, STIM2, PPIL4, TRIM31, ZNF385D, MELTF, USP22, SGSM3, PIK3R1, ITGA6, ATP6V0D1, ZNF185, DHRS4, POLR2B, FNBP1L, NABP1, CYP7B1, RAB42, FOXF2, NDUFA12, PPP1R15A, ARHGAP24, VPS9D1, RAB10, MAN1C1, SLC7A8, EVC2, ZBED2, PCBP1, SLC1A1, DNAH8, CENPE, COQ6, RNF39, IGSF10, SERPINF1, NR1D1, ID3, CYTH1, XAF1, PRLR, PTTG1, ANKAR, KDM1A, PPM1B, ANKS1B, PHC3, KLF1, CABLES1, ZBTB49, CAPZA2, CTLA4, MAX, SLAMF9, GZMB, FAM167A, GPRC5B, CCDC66, ANGPT2, PITPNM1, SPI1, PFDN4, DUSP4, PVALB, RNF114, IL33R, KIF22, RUVBL2, CACNB4, AKR1A1, SRP9, MYCBP2, ADGRL1, TTC39C, CXCR6, COQ2, BPNT1, NGEF, APBB1IP, OAS2, SMC3, PRSS55, EGR2, FBXO32, TXK, IER5L, VEGFC, PTGDR2, RBPJ, FAM78B, GAR1, SSR3, ZNF596, OAS1, ACP7, IPMK, CDC20B, TSC22D3, CTSE, CDCA3, PSME1, DUSP16, UBA5, RANBP1, PPM1H, NDUFV2, IGF2, SLC6A19, ENC1, PTPN9, SP110, VCL, CLCN5, MDN1, TXNRD3, SVIL, PRKCB, MYH7, APPL2, CCDC88A, TMEM51, ATP8A1, G6PC1, AGXT, RHPN1, HSPA14, PARP9, IL7R, SEC14L1, ITIH5, ALCAM, KHK, MITF, SPNS3, IFIT2, ZNF287, AKR7A3, PLXNA2, GC, TBC1D4, LTB4R, LATS2, ZC3H15, CCSAP, HP1BP3, UACA, AHCYL2, PRKCSH, GET1, PPM1G, EIF4G3, TTC5, ABCA4, DNAAF10, MFNG, RAD50, BBX, SNAPC1, THYN1, SAMD14, PDE7A, STAC2, LCA5, TTC9C, COL17A1, CD86, PRR14, GOT1, B4GALT4, TBC1D14, ARMCX5, ELMOD3, CD82, ITGA8, KIF5A, NCAPD3, AXL, MARCO, STAG2, ABCC4, TWSG1, BTNL9, TMC6, OR10H3, RC3H2, GGA1, OAF, BMPR1A, HDHD5, CCKBR, SEPTIN8, LMO4, PDE3B, EDNRA, PMVK, FSD1L, MRPS34, SFT2D1, TALDO1, NT5E, ACSL5, CEP128, PITHD1, SETDB1, KYNU, RXRA, ACSF3, MTCH1, IPO7, EPHA1, DGKG, SOX6, ROBO1, TSPAN4, CYB5R4, ZDHHC17, DBI, ADAMTSL3, C1orf54, EPHB6, GNG5, ADAM15, ABHD17A, CCR9, PARP6, AKIP1, PPP2R5E, ZNRF4, ITGB3BP, DIO2, RAC2, SIAH2, BAG1, SSH2, SKA3, SYNE1, PLAUR, PTCRA, TRAT1, PSAT1, PTPRJ, VPS45, NOLC1, ICAM1, CCND3, AGK, SLMAP, TGFBRAP1, KLRC1, ITGB1, ZNF34, SLC35D4, PHF3, PLEK2, HMMR, GSTO1, ZNF28, NR4A1, NRIP2, PXMP2, DNAJA4, LRRC58, INTS4, RPL7L1, SLC38A10, PPP6R2
Column: 41467_2021_22975_MOESM7_ESM.xlsx-4_Genesets_used-Unnamed_13
Caption: the core eTreg cell genes, including BATF, CCND2, CCR8, TNFRSF18, and VDR, (Supplementary Data **4**)  Supplementary Data 4

Genes (332): ZFP37, DNAJB5, BNIP3, ENTPD1, KIF13B, GRN, TNFRSF4, IL36R, LAMP3, PRNP, SNX2, ALDH1A3, PTGIR, ZNF28, RPS27L, TMEM132A, FNBP4, TSR1, ST8SIA4, IL1RN, EPRS1, OASL, VPS26A, BANF1, RNPS1, BACH2, KRT78, C1orf54, APMAP, EBI3, CDC25B, TANC2, TNF, ZBTB18, ZNF532, TGFB3, SH3PXD2A, SH3BP5, SLC22A12, PCNX3, RCHY1, NBR1, GOLPH3L, TNFSF10, RAB8A, KCNA3, IMPACT, ANXA2, SLC39A2, SUSD6, BIRC2, RGS8, SLAMF7, OTULINL, CLK1, POLR2D, FGF16, TOP1MT, EXOSC8, LANCL1, EPB41, BNIPL, APOO, ZNF324B, RAB4A, CBX2, RXRB, RGS5, CD83, RC3H2, GBP2, DDX46, TMEM106B, RENBP, GYG1, TDRD7, CSRNP3, ATP10D, TPMT, FGF13, BRDT, GKAP1, CXCL10, CCT8L2, SYNE3, PIAS3, MMP25, GLIPR1, TMEM65, RFLNB, ITGA5, CPT1A, POU2F2, TNFRSF9, GBP5, CHAD, POLI, MIF, RAD54L, VPS35L, ZNF585B, ARMCX1, WDR48, PHLDA1, MTSS1, HIF1AN, BYSL, BSPRY, ATP1B1, SLC39A4, FOSL2, KALRN, FECH, CYTH1, DDN, NPAS4, SP6, CTDSPL, FAM78A, FRS3, CATSPERT, HACL2, ENTREP1, SLC9D1, SORL1, ATXN7L1, IKZF3, PDE7A, ARHGEF12, MYO3B, PC, ARMC6, RNASE1, NINJ2, MYB, AMPD1, CLASRP, SLC2A3, CARD14, IGF1R, GPAT4, RHOG, JAM2, NFE2L2, RIPOR2, CTSA, EMB, ALDH16A1, KIF15, CAPS2, CPT2, VDR, SYT11, HGFAC, IFI30, TMEM64, LGI3, CHST11, ADCY7, RBIS, TMEM38A, KRTAP15-1, RBM11, ZNF277, FASN, FUT8, ITGB3, ZBED2, RPL23A, EVA1C, MYOM1, ZSWIM1, CAMK1G, ITPRIP, EDNRB, SH2D1A, PNRC1, RAMP1, NUB1, TRMT5, WNT2B, PTGER2, ECSIT, CYSLTR1, MAFF, NUP133, ARHGAP29, HAPLN1, ZNF316, LRRC74B, IRAG2, ARHGAP25, PPM1G, LCA5L, EPAS1, CDCA5, ALX4, ZKSCAN2, SERPINB6, ALX1, CDKL2, ADAM19, SGMS1, ZNF101, SELENOS, ZBED6, PON2, DHRS3, PROCR, COPRS, CD40LG, PPP1R13L, AMELX, SKA3, GNS, FRY, AHNAK, ARHGEF33, CSNK2B, GPR83, MED18, PRDM1, RIMKLB, MEPE, OMA1, RNF185, AVEN, LPL, CLVS2, DRC2, NID1, SLC9A8, ALKBH7, OPA1, PIM1, RNASE6, DAD1, NRARP, LRATD1, CAT, GFUS, SACS, ISCA1, STAU1, ANLN, BTNL9, HASPIN, AKT1, ENC1, DFFA, NOL12, TOR1B, SCML4, MAGI3, BMPR1A, VCL, SLC7A8, ILF3, FAAH, ABRACL, ZNF354A, ECRG4, TENM1, CHCHD6, SAV1, ACYP1, PLXND1, HLA-G, SKAP2, CLUH, REST, KLF3, DDHD2, FGL2, PLSCR1, LHFPL2, PENK, EIF4EBP1, GYS1, VRK2, SYNE2, PKD2, DHRS1, SNRPC, AKT2, TYMP, CDC20, CREBL2, SLC25A3, INPP5A, GLA, HMOX1, ATAD2, SWAP70, TNS3, MYL6B, SV2C, WSB2, MAPK1, EVI2A, TRPM4, APOBEC3C, TPRKB, HESX1, CD46, C1QTNF12, BDKRB1, GIMAP1, LSM2, TMEM131L, TNRC6C, DCAF15, LPAR6, PLPP2, APOBEC2, TRANK1, ASCL2, TP53, PGLYRP1, SECISBP2L, ALOX12, TDRD3, VIM, CCDC190, AMMECR1, SOS1, CDKN2D, BLCAP, TIMM9, EPCAM, FGFR2, PNKP
Column: 41467_2021_22975_MOESM7_ESM.xlsx-4_Genesets_used-Unnamed_14
Caption: the core eTreg cell genes, including BATF, CCND2, CCR8, TNFRSF18, and VDR, (Supplementary Data **4**)  Supplementary Data 4

Genes (328): ERICH2, DSCAML1, AP2B1, ACOT2, ZNF12, ENDOD1, RPN1, GNMT, KRT16, NEURL3, ANKRD13C, UNKL, RLF, JOSD2, SLC12A7, STN1, LIG1, SSBP4, SAMD9, LMCD1, RNF135, GAB1, SEMA4D, PSPN, BCORL1, RNF13, PPP1R12C, ANXA4, DFFA, DOHH, B9D2, IL21, RTN2, PBXIP1, SQOR, RCC2, TNFSF8, STAC, VANGL1, PDE2A, PEX3, MOV10, ZNF484, SNF8, VAV3, ABCC4, ASPM, CERK, SELENOH, RAB8A, KDM3B, SYNE4, ARL10, PNO1, SLC38A4, HMOX1, FKBP7, DHX30, ATP5PO, RRM2, SLC71A1, C2CD2, PADI4, SPNS1, ICAM1, PLA2G4A, MMP14, HS3ST6, HLA-E, DNAJA1, PLPP1, LAYN, TMEM225, SHFL, NCAPD3, ADARB1, SIRPA, GPR87, CLIP1, AFF1, SNX13, USP36, SPARCL1, SIK1, ERN1, ADGRE5, TKTL1, NOP58, TIAM1, C10orf62, ZCWPW2, IRS2, DNAAF5, TOP2A, AGRN, SAMHD1, CHCHD10, GAS2L1, ATP8A2, UPP1, SOX14, RPLP2, NIBAN1, ENTPD8, SCN2A, LCLAT1, AQP9, PATJ, ZFYVE19, H1-1, POLR1D, MECR, CD7, IRAK2, SDCBP2, DZIP1, C2CD5, TSR1, CASP1, ALDH6A1, CPQ, ARHGEF4, WIPF1, BCL11B, CCL3, ACTL7A, CCL24, FOXF2, MKNK1, SLC7A5, SLC7A7, SMPDL3B, SDC4, ANKRD50, ATAD2, STAMBPL1, CALR, CDKN1C, WTAP, SYNGR2, PRKD2, CDH13, ALPK1, ALDH5A1, PPBP, NLRP3, PPIL4, CCDC71L, RANBP10, METTL17, ATF6, WDR27, APP, ZNF287, ANGPT4, PRKDC, DPCD, ZNF277, PIK3R1, PPIC, KANK1, VDAC1, OAS3, KCNK5, EGFR, H3C4, PCMTD2, CNRIP1, ACO1, TFRC, PGBD1, ASAP1, KCTD14, AMZ1, ITGB1, MAP4K3, LGMN, DNAJC18, PITPNM1, XKRX, PRR11, PRKCH, DCBLD2, PTGR3, AKAP8L, CSF2RB, CBX5, EPB41, MTCH1, IGFBP6, GPLD1, KBTBD2, CLTCL1, TSPAN32, NXPE4, KLF9, ZUP1, IFIT2, ANGPTL3, SLC22A12, TPX2, POMGNT1, KLF12, PAICS, SH2D2A, ADCY9, FTSJ3, GJC3, HSPE1, CCT3, CDCA7L, DGKE, AQP7, ANKLE1, RASA2, RAB26, SDHD, SGCA, LPAR6, SLC20A1, ARF3, LITAF, IDH2, MSH6, BCL10, CFAP68, BICDL1, SRSF10, NR4A2, STC1, GBP7, HSP90B1, MYT1L, POU2AF1, HINFP, GPI, SEC11A, PGP, SLC4A10, FYB1, NDUFS6, PATL2, USP16, DRG2, LY9, EXTL3, ITK, PRDM1, GIMAP1, ISG20, VPREB3, MTMR10, FRY, RAB23, CTNND2, CYGB, OXNAD1, BAG1, CDKN2C, IL18, ADAR, PHF19, CYBB, FYCO1, SERPINE2, ZNF579, CAV1, EXOSC5, PPIA, RAB25, SLC5A2, SMG6, TMEM237, TMEM131, DNPH1, ACY1, G0S2, KCND1, CDH23, PTGR2, CABP4, SORT1, DNAH7, PPT2, CNTNAP1, MAP4K4, BANK1, ZNF200, IL33R, ALX4, SHPRH, APOBEC3C, ADGRV1, VPS16, KCTD6, AHCYL2, KCNV2, ALX1, TRIM22, RPL35A, FMR1NB, PITHD1, RALGPS1, SARAF, CX3CR1, TNFRSF18, ADAMTS1, GALNT6, ING1, CAPRIN1, CCRL2, PRKCB, TBX6, ERI1, ZNF142, MFSD6, BCL2A1, MAPK1IP1L, GABRA5, IRF5, ZAN, CCDC93, CCR8, FBXO33, GPR183, BIRC2, ATP6V0D1, ROS1
Column: 41467_2021_22975_MOESM7_ESM.xlsx-4_Genesets_used-Unnamed_15
Caption: the core eTreg cell genes, including BATF, CCND2, CCR8, TNFRSF18, and VDR, (Supplementary Data **4**)  Supplementary Data 4

Genes (334): KCNN4, NSUN3, GCHFR, LGMN, TLE5, SQLE, SNN, TRIAP1, CR2, ANKRD13D, SETD4, ARL3, LAP3, KLF13, TLE2, TIMELESS, PTGR1, TMEM39A, NTSR1, KLF3, BICD1, ZNF319, RDH16, FHL1, CYFIP1, CNOT2, TTC34, CTSC, PDLIM5, CLIC4, POMGNT2, GPR141, HDAC7, F13A1, SOCS1, PDCD1LG2, ARNT2, PYY, H1-6, ALX1, HSD3B7, CCL5, NEK2, VPS41, CIART, DARS2, RAB3IP, FNDC3B, PLPP1, GRB7, SPRED2, HOOK2, ISG15, GABRA5, PLEKHM2, FOXN3, BAHD1, SNRPA, ITPRIPL2, GBP2, IFIT5, MRPL57, TUBB4B, EPN3, CTNNA1, COL13A1, ANKRD22, SELL, DTX2, THAP12, SATB1, CNTN6, ZFP36L1, GLG1, FOXP3, CAPN15, IGF2R, CCDC68, UBE3D, GNAQ, AK3, BRCA1, GPM6B, EXOC5, CDC7, CS, MFN2, CASP8, CLMB, ECI2, CST7, SGSH, USP50, GP9, MPRIP, ITGAE, ALX4, ZSCAN9, FBXW7, SGK1, RCBTB2, LRRC58, PTPRJ, PUS7L, C12orf43, KEAP1, STARD9, IRX2, ZNF28, CAMK2B, LYL1, CFAP157, TENT5A, CD6, EDAR, PRR5L, UCP2, CNGA1, CABLES1, PPP1R8, USP6NL, DEFB4A, SLC5A3, SYPL1, LONRF3, TEX30, FAM107B, RPS6KA5, HYKK, CDK5R1, PPM1L, HSDL1, NRARP, LRRC75A, ZNF579, SCLT1, SPO11, IFIH1, RAD50, OAS3, UROD, IRF9, THBS1, RNF125, ZMIZ2, KRT9, CHCHD10, RIOK3, SLC6A19, ADHFE1, ATP5MK, SLC27A1, SMCO4, CCPG1, ID2, SMPD1, HCRTR2, COL15A1, TWSG1, SHMT2, ARAP3, UBR7, BBS5, HPF1, UPP1, TRPC4AP, FOXH1, PLCB3, ITGB3, PGAM2, GTSF1L, PADI4, ARL6IP5, HEATR6, SP2, CILP, MSR1, ANXA10, NDFIP2, RACGAP1, EOMES, P3H3, KLLN, CLOCK, ART4, TMUB1, NDRG1, HCK, TNFRSF18, NIF3L1, TPD52, ADAM28, SPSB3, AARSD1, CD7, STIL, LAIR2, ENTR1, ZNF133, IL16, KDM7A, IARS2, SNRNP48, OTUD1, TRAPPC6B, EPRS1, PRSS12, ZBTB35, CISD2, RHPN2, PBX2, OGFOD1, TBCE, SERINC3, ARF3, TM7SF3, DCAF4, TAF4B, BANF1, FCHO2, RNF175, MAP7D1, TASL, SGMS1, DDA1, ANGPTL4, HIVEP3, FZD2, ASB1, ZNF530, SNRPB2, BATF, TNFSF11, PPP1R21, IFNG, SMARCA2, PER3, DOCK6, SLCO3A1, CHD3, IKZF2, NF1, MRPS25, GDPD5, ICOS, B3GALT4, LYPD5, NCOA3, YIPF2, CD74, SLPI, CEP72, MYD88, ACVR2A, GTF3C2, CUL4A, CDH20, RGS16, TOPBP1, ADCY3, OXTR, PHLDA1, STAU2, FSTL3, CEBPB, GIMAP4, SERPINB8, SNX3, PSMD9, TMEM150A, IER2, SBDS, IFI27, GMPPB, BDH1, VPS13A, ICA1, SERINC5, RDH12, ST14, ATP2A2, CEP135, ENC1, ATP8B4, CLDND1, MRAS, RNF167, HDDC2, GUCY1B1, PPP5C, GLS, GALK1, ANKMY1, ZNF557, POLD3, MYO3B, ALK, DUSP4, ACSS1, PHTF1, DCAF11, TTC3, OAZ1, CDK1, SORCS2, CALM1, MXI1, PSMD8, EHD1, PRIM1, GPRIN3, MED24, CTCF, DBF4, S1PR4, ADGRB1, ELOVL6, CREG1, NCAPD3, CTSW, ILDR1, DFFA, ATP2C1, BASP1, TMEM216, TREML2, ALDH1L2, LPIN1, IL20, CTSH, KBTBD11, LMO7, IFI16, MX2
Column: 41467_2021_22975_MOESM7_ESM.xlsx-4_Genesets_used-Unnamed_16
Caption: the core eTreg cell genes, including BATF, CCND2, CCR8, TNFRSF18, and VDR, (Supplementary Data **4**)  Supplementary Data 4

Genes (333): RCC1, EEF1AKMT1, FXYD7, MSRA, UQCC1, SLC29A1, SLC2A3, ZRSR2, SLC19A1, MAGI1, DAP, TXNRD1, ITIH5, AADAT, PERP, LMNB1, CAMK2N1, H2AZ1, HGS, H2BC13, RAPGEF6, PDCD1LG2, BCL6B, MUC3A, BMAL2, ZDHHC15, PIGT, COASY, HGD, AEN, HSDL1, KCND3, PLD4, ASB3, CPD, IRGM, PPFIA4, OAS1, GSTK1, ARHGAP11A, PGGHG, GBE1, JRKL, OAS3, THEMIS2, ACAP3, MYL9, AMH, DDC, CMTR1, PRMT2IP, PRDM1, FRG2C, PPP3CB, CRYGA, PNLDC1, AFAP1, PHACTR2, CBFB, YAP1, DAPK2, LPXN, ADGRL1, CCDC83, CCR6, RETREG1, SLC22A2, NCOA6, ARPC2, CD99, TMIE, ATG9A, GRHL1, TSPAN13, CA2, EXOC8, PFDN1, DDX21, PCDH1, NSUN2, CTSA, PLK2, CSF2RA, CDC42BPG, LRRC58, SLCO3A1, FAR1, PPDPF, B3GALT4, ABCD2, OCM2, COXFA4L3, PHF23, SNAPC1, GTF2F2, MED10, TIMM23, PATJ, CTPS2, MSRB1, NAMPT, CD300LG, TDP1, CDC23, SLC39A1, GRAP2, MCUB, C9orf72, ANXA1, S100A6, ST6GAL1, APOBEC3G, ANAPC11, NHLRC3, NUP50, FN1, BHLHE40, MEF2C, SAMD3, MAN2A1, TNFSF10, ZFAND2A, GPRIN1, PADI2, RPL36A, CDK1, DNAAF10, CLPP, ARHGEF3, PIP5K1B, ARID5B, MCM5, MYL11, HDAC9, SGMS1, CD40LG, ZNF365, AP1G2, DGCR8, CHRNA7, FBXO33, ALKBH7, PLG, TNFRSF8, HAPLN1, CELSR1, GMPR, RRM1, SP110, CHCHD3, KIF14, CXCL11, UGT3A2, NDC80, CX3CL1, MGAT4B, CCDC185, ABCA7, ZCCHC14, DACH1, RHOQ, GTF2I, ZCCHC18, YPEL1, MCM7, ZNF44, CEACAM1, FASLG, RAP2A, TIMM8B, NSMCE1, TRIM14, ZMIZ2, MFSD6, SUSD4, CERK, ANK2, EEIG1, ID3, TRIM34, SOCS3, DNM2, TMEM147, RPL35A, LIMD2, NAF1, ATP5PB, EIF2S1, LHFPL6, FNBP4, PDE9A, TTYH2, TNFRSF4, SIAH2, MMP25, F2RL3, MTUS2, IL17RE, ASCC3, PWP2, HLCS, SLC30A1, AMPH, C19orf53, S100P, MPC1, DHRS13, EIF2AK4, ADCY7, GATA3, PMEPA1, WASHC4, TRAF1, ADGRG5, ANKRD34A, STARD9, LRRC56, IFIT1, AXIN2, SPCS3, ABTB2, INPP4B, SATB2, MYB, EPHX1, PTPRJ, ENC1, ZGPAT, SLC7A7, HLA-E, TMPRSS7, ADAMTS1, GTF3C6, NMRK1, STARD5, HDAC4, TTI1, PXN, FLT1, ST8SIA6, ABCC4, AMZ2, ZIC1, CEMIP2, SSR1, HLA-DRB1, EEF1G, SLC12A9, ARRB1, RAB3IP, IRF4, PTCH1, CDS2, BCL2L1, CYYR1, DIDO1, CYP27A1, TMEM117, TLR1, FIBP, PPA1, MPEG1, CEBPD, BPHL, SREBF1, CCDC30, PHLPP1, PPP1R1C, SATB1, RIGI, SMAD6, ARHGAP32, NKX2-4, RBMXL1, NFIC, SLC11A2, BST2, TGM2, MCTP1, CALHM6, NAT10, RBM42, GKAP1, KIF21A, CEP192, POLB, CDCP1, SORBS3, ADSL, ST6GALNAC2, NFKBIZ, SETDB1, TNFAIP8, CIMIP7, EXOSC10, INPP5F, HADH, MTMR3, RRP12, UTRN, PTP4A1, CD79B, CD47, TNS1, LAPTM5, TMOD3, AKAP12, NLRC5, HNRNPDL, SLC52A3, NOTCH1, IKZF4, PARVG, KCNK10, RRM2B, SOX18, SCML4, OSBPL3, CCS, TAF4B, NUDT15, RADX, SERPINI1, NDFIP2, RNF26, CDCA2, C12orf57, PDGFA, TMEM123, C1QTNF6, RFLNB, DCAF15, ZBTB35
Column: 41467_2021_22975_MOESM7_ESM.xlsx-4_Genesets_used-Unnamed_17
Caption: the core eTreg cell genes, including BATF, CCND2, CCR8, TNFRSF18, and VDR, (Supplementary Data **4**)  Supplementary Data 4

Genes (328): RAB13, PJA2, CXCR3, RHOBTB3, PRR5L, MPP1, CIITA, HOMER1, AFAP1, DCP1A, NAF1, SACK1G, XAF1, YPEL3, NOTCH4, SASH1, GNAS, LDLR, AGK, PSMA4, ALKBH8, DAP, GTPBP4, SAMSN1, CYB561, DBNDD2, DPM1, OSTF1, SNTB2, TUBA3C, SIVA1, PKD1L2, GK, CASP8, SENP7, SNRPN, NDUFS2, CTSL, TM4SF5, CALHM6, H2BC14, ITGAE, TRA2B, SLC5A4, RHOBTB1, STT3B, SLC30A4, RBM43, INTS5, UTS2, PLCXD1, KHDC3L, EMB, PSMB10, CD48, PLSCR1, PIGP, SLC6A14, ZSCAN18, ZMYND11, USP18, ADD3, AGMAT, SLC8A2, MRPL57, USP48, IL36R, POLB, UBE2S, CLHC1, STAT1, ZNF808, UBL4B, DPPA3, ATP9A, IFI16, MALT1, COL9A2, RPAIN, ALPK1, FLT1, ZNF430, NOD1, SERPINB9, CTDSPL2, B4GALT3, TNFAIP3, BACH2, SCAPER, TLCD3A, SEPTIN4, ZFP36L1, CD70, GSC2, ANXA1, BTLA, CAGE1, RING1, TMPRSS13, TET1, PWP2, KXD1, CSRP2, MARVELD2, CERK, PSEN2, GATA1, TBC1D9, KIF12, LPXN, DTWD1, GBP6, CENPA, UTP25, CREBL2, TCEA3, LETMD1, CCDC12, EBI3, KLRG1, SLC22A5, AP4M1, NUDT5, LGALS3, ZFC3H1, CLPB, NIBAN3, NHERF2, QSER1, BRSK1, DLL1, NUCB2, CKAP4, PCIF1, C11orf86, RGS1, ROPN1B, IRAK2, FAM171A1, NUP37, STAT4, BIRC5, TNK2, LRRC75A, CEP83, EVC, BATF, UNC13A, HLA-A, RAB2B, ZNRF1, IDH1, CCND2, ATP13A3, ASPHD2, PRPF31, MYLIP, JARID2, SOWAHA, POLR3D, GOLGA8B, ACVR2A, CPSF4, KPTN, RRM2, FKBP1A, GUCY2D, EGF, HPSE, PLA2G4C, EPAS1, ARL5A, E2F2, FHIP2A, MRNIP, NKRF, ICA1L, BRD9, BMP2, IL1RN, TXN2, PDF, BBS4, TCF7, KCNJ2, LIPT1, PPFIBP2, PROS1, DDX60, MX2, CCDC9, CD86, NAB2, KLHL22, KBTBD11, SSR1, KDR, NCF4, BID, KIT, COMMD3, POLR2G, ATF3, PBK, ZNF862, PDXK, TRADD, IFNG, PSAP, ARID4B, ARID4A, TCF7L2, SLC9D1, MAD2L1, ARL6IP5, SEPTIN6, ARHGAP11B, ANK3, BOLL, SMIM3, ERICH2, HRH4, HPRT1, KAT6B, TIMM13, LATS1, GCH1, PUS7, EPSTI1, NPEPL1, NYNRIN, TSPAN17, ABCA7, WFS1, RAPGEF6, FAM107B, PATL2, IRF1, KRTAP5-2, ARHGAP9, CHST10, BCL2L15, TGFBR1, IL1R2, TMEM72, AMFR, ABCB1, DDX5, PECAM1, FOXC1, CHMP7, ECI2, PLAGL1, PDE4D, PNPLA2, FANCC, COX4I1, ST6GALNAC4, GSTO1, KCTD9, KIAA1958, FOXA1, BMAL1, HLA-DQA1, TMEM9B, SAA2, ATP2B1, SMG1, FAM78A, RNF123, GMCL1, SYTL1, ITIH5, TEC, LYAR, CISH, SLC7A11, JAK1, SUMO3, IER2, TIPE1, POP7, MS4A13, DNMT3A, EID1, TLR1, FAM181A, NAA10, RARG, PTGER4, ICAM1, NCAPG2, CCR7, SMIM31, DNAH7, LGR4, TANK, CD6, C1QTNF6, DLEU7, ZNF396, PACS1, IFI44, ARRB1, GRAMD2B, H1-1, AMPD2, LTA, HLA-DPA1, VWA5A, EXOC6, PHLPP1, CHDH, HSPA4L, NRDE2, ARAP3, ABCC4, CHMP1A, HES6, ZNF432, GLO1, RNF135, ALX4, LMO4, RAPGEF2, RBCK1, SNX10, EPHX4
Column: 41467_2021_22975_MOESM7_ESM.xlsx-4_Genesets_used-Unnamed_18
Caption: the core eTreg cell genes, including BATF, CCND2, CCR8, TNFRSF18, and VDR, (Supplementary Data **4**)  Supplementary Data 4

Genes (331): ANXA1, PARP12, CLDN6, FZD5, CPLANE1, TATDN1, APOL4, RRAGA, TMEFF2, HGH1, NAT14, LRP5, CKS1B, BBS5, CENPV, SCN4B, ACO1, CXCL11, MANBA, ANK1, DUSP3, AGMAT, WIPF1, ESYT3, NFE2L3, B2M, SLC37A4, CYBRD1, CALCOCO1, DECR1, JDP2, SMAP1, ZFC3H1, TOX4, ITSN1, ADAMTS6, VGLL1, ZFAND5, RB1, SEC24A, FES, RAB11FIP5, ARHGAP25, HHIPL1, PLK1, TSEN2, ZNFX1, PPP2R2A, CST7, GADD45B, PRMT8, CD96, TRIM5, ENTPD1, ATP5F1A, PMAIP1, NINJ1, VDAC1, HNF1B, PLSCR1, DSE, GALNT12, OR7C1, GPR27, BIRC5, MPP7, ATP6AP1, N4BP2L1, SGCA, AHR, FRMD6, TNNT2, CSK, VDR, ZNF319, RXYLT1, TNFRSF18, NMUR1, NUPR1, CGAS, PIK3R5, CAMTA2, MOSMO, SLC16A10, EIF3J, BHMT, CTNND1, STAU1, PNPO, SCNN1A, GYG1, CAP2, FHIP2A, SLC2A3, CCL22, MRPL17, CEP112, EBI3, NACAD, ANKRD10, ALX4, DLG3, SDC4, RALGAPA1, RP2, DUSP18, KBTBD2, CD58, CSNK1E, FBXO32, SLC43A1, BMP8B, TRPM7, ACOT13, GCC2, GZMA, BTLA, ESM1, MRPS14, GARIN1B, MX2, GNAI2, AP4B1, DNTTIP2, CAMK4, LAT, BANK1, LYRM9, SLC39A14, IK, GSN, CXCL13, FLAD1, ARHGAP15, IDH3G, TRAF5, SPRY1, FAM120B, GLRX, MAPK9, METTL14, PHGDH, C2orf15, IL13RA1, PSME1, GPR45, NUP62, MKI67, ACOT9, NSMCE1, CDKN1B, VWA2, ANKRD45, CCR9, DCAF12, MIMS2, PIGF, ARHGEF7, DNAJC28, GNL2, GUCD1, CYTH3, CCL24, ATF5, IDH1, PTGER4, NAMPT, ASH1L, LDAF1, SLC22A13, GTF2F1, HNRNPL, SLC25A19, TNFRSF9, IGSF3, CCL18, SCGB3A1, TIFA, RMDN2, SMAD6, GPAT4, SLC35A5, USP33, SLCO2B1, THSD7B, SHFL, ACAT2, CNPY2, PCYOX1L, CAPN3, LARGE2, PGC, WEE1, TREM2, TCP11L2, LYSMD1, SLC25A38, SPCS1, MAD2L1, HPRT1, FLG, ANKRD37, C6orf132, PURA, CASP9, PBX3, RCCD1, TRAM2, C10orf88, ETFBKMT, OGA, SULF2, ZNF862, ACADL, REEP5, H1-2, ARL4D, RNF213, TIGIT, USP17L5, FHIP1B, PLEKHF1, SRGN, PSMB8, IL17RB, CTSV, F2RL2, INSL6, AMMECR1L, IL2RB, ING2, MBOAT1, BEX1, SCG5, GOLGA6A, LRRC23, ASPM, ALDH4A1, CMPK2, MYL4, RBM14, ZFP36L2, JAG2, MYOD1, CFAP20, PRSS23, KCTD9, ZNF394, GJA4, IPO4, NOG, MYB, TMEM67, CCNF, SPACA1, SACK1D, CFL2, MGLL, SH3BP5, MASTL, TMPRSS5, TMPRSS13, CDK1, SLFN13, USP18, MMACHC, SLCO3A1, DTNB, MAPRE2, LAIR1, METTL8, TM4SF1, MAF1, CRX, SERPINA4, ZSCAN18, STOM, PF4, RHOC, PRKCSH, IFIT2, ATG9A, CKAP2L, ATP2C1, QRFPR, TMEM50B, ZNF430, IDH2, CTLA4, DMRT3, ZBTB11, CLK1, ADH1C, MDFIC, LEFTY1, JARID2, PLD3, AMPD2, SNAI1, DCAF7, ALPK1, CCN6, HPSE, TRIB1, IFIT3, MCM10, CABLES1, NPC1, CD47, PPP1R16B, FHIT, LYL1, MAP4, TPH1, ANO1, LAX1, ITGA10, ANPEP, MANF, PHTF2, IGFLR1, CTTNBP2NL, CFHR1, REXO4, PSMD14, GALNT10, SERPINB9, NSG1, ZCCHC10, TSPYL5, ID3
Column: 41467_2021_22975_MOESM7_ESM.xlsx-4_Genesets_used-Unnamed_19
Caption: the core eTreg cell genes, including BATF, CCND2, CCR8, TNFRSF18, and VDR, (Supplementary Data **4**)  Supplementary Data 4

Genes (334): CTSZ, ATP5F1B, MGLL, UBE3B, DUSP10, ARRDC5, FBXO17, TXK, PRDX1, CCDC144A, ICOS, SYT8, HINT3, MEOX2, ETF1, TDO2, KIF13A, BCL6, C6orf89, H2BC4, MINDY3, LILRB4, TYMS, BRI3BP, TRUB1, ARHGAP27, HS2ST1, DHFR, AURKA, ANO8, DYM, PLEKHB1, ARHGAP5, GLIS3, RHOBTB3, TSPAN14, RBM3, SLCO3A1, LGI3, LAPTM4B, POLD1, ZCCHC18, PHLPP1, MLH1, ACKR2, TNFRSF12A, LRATD1, STAT1, CEP19, NPAS1, RGS1, TMCO4, ID3, METTL13, SULT1C2, GRAMD2B, ZFAND5, PDP2, WDR41, EFL1, SETBP1, TRIOBP, ZNF385D, KDM5B, RASSF8, GRN, IKZF4, PCLAF, TPX2, PRKCH, SEMA4F, NAB2, SLC16A6, EBI3, DPH6, H3C7, GADL1, TNFAIP6, PSD, SMAP2, MYO1E, SEC16B, MASP2, PLSCR1, ATP6V0A1, CFAP119, FAM3A, SPDEF, CES2, WRAP73, TTC27, RPL35A, CENPU, RPL10A, HERC2, ANAPC11, LAP3, CHST7, TMEM154, XIAP, KPNA3, NCAPG2, ANO3, PDE7A, GRPEL2, ARHGAP9, ZBTB8A, C3AR1, RCHY1, MKRN1, BLOC1S6, CCL4, HLA-B, PPP1R3F, PML, SPON1, HPS3, USH2A, SELENOM, ARHGAP1, GIMAP8, TMEM163, DDX3Y, IFI6, LGMN, AP4B1, AMN1, GRB7, SLC75A1, ZRANB1, IST1, NUP62, FOXP3, KLF3, ABCD3, C18orf32, KDM7A, ATP6V0E1, AGPAT5, GPR183, SFTPB, SP110, UBA3, AMZ2, PPM1L, ABCB8, LRWD1, TMTC4, GALT, TAS2R4, PIGF, PEX11A, SLA, GSAP, ZNF354C, HLA-A, TMEM178A, THRAP3, CARD8, ACOD1, ESM1, SEC24A, CD7, ZCCHC13, WBP11, NDUFB11, ZBTB32, ST6GALNAC6, CEP68, PACSIN1, ACSF3, TBL2, IKZF1, GLA, KIZ, C5orf24, SNX13, C8orf34, EP400, PMEPA1, ANKMY1, MAP4K1, PLEKHG3, GNB5, LRRC45, USP17L5, HPRT1, KCNA3, KIF3A, ACOT7, SNCG, FAM13B, CKAP4, CFB, TBCC, TYMP, KCNK5, QTMAN, ANAPC7, UGCG, CENPS, CYBB, IFITM2, WAS, C1QA, LY6K, ENDOG, ANKRD29, ORC6, FYB1, BBS10, TMPRSS11A, ANP32B, ANGPT4, RASAL2, DCLRE1A, SLC12A1, ITGB1, DCUN1D4, DIP2C, GPR155, CC2D2A, ZNF112, IL2RA, SFPQ, PSMB9, CYP11A1, PRPF31, CLEC10A, IFIT3, SYNGR2, MAP3K21, GCSAM, NEB, TSEN2, PRKRA, GSDMB, DIPK1A, BCL2L1, CCL21, SETDB1, EFCAB14, TBCB, GYS2, ZNF251, NACC2, BATF, PADI4, EVA1C, SPTLC1, MEGF9, GLE1, CYLC1, IQGAP1, LEPROT, PHACTR4, WIF1, CNTROB, PIM1, RERE, SLC23A3, PDLIM4, JDP2, ITGA6, DTX1, ACTN1, ABHD6, ISG20, L3MBTL2, KYAT3, ZFR, EDNRB, MTUS1, SMARCD2, AGPS, RBKS, DTNBP1, CLPS, UBXN10, IFI44, CDKN1B, PDCD1, DNER, BOLA3, ITGB5, ARHGEF12, REEP3, TMEM18, PTGIR, CDC50A, B2M, BTG1, DBNDD2, SPO11, CCL7, SLC5A7, METTL8, ZCCHC9, BIVM, MYADM, TNKS, TIMCC, ESPN, MROH9, USP48, PLEKHB2, ZBP1, S100A4, NID2, PRC1, SOCS3, CHCHD6, CCDC157, PCYT2, DAGLA, RAD54B, RPL19, PSMD12, HLA-G, CSGALNACT2, FURIN, LANCL3, SQLE, PRKCSH, GNPDA2, PON3, TIPIN, IFT20, SRGAP3, KAZN, MS4A3, OGDH, CHRNA6, PACS1
Column: 41467_2021_22975_MOESM7_ESM.xlsx-4_Genesets_used-Unnamed_20
Caption: the core eTreg cell genes, including BATF, CCND2, CCR8, TNFRSF18, and VDR, (Supplementary Data **4**)  Supplementary Data 4

Genes (330): SLFN12, NCOA6, AP1S2, NFE2L3, SEMA4B, SNAI2, TALDO1, ABHD15, MPDZ, LDLR, DOK6, UNC80, VDAC3, KCNE4, COL8A2, RREB1, FUT7, DDX1, GPR55, GABARAPL1, APPL2, APOBEC1, BMP6, AKAP1, MX1, MS4A1, IKZF1, TAX1BP3, ARID1B, SSBP2, RCBTB2, KDM5B, CASP1, YPEL2, KBTBD8, IFIT3, TRIM47, XCL1, EIF2B1, TNS3, CDKN3, RABGAP1L, CDHR3, NUDT3, MRPL2, ARHGAP21, PDE7A, ZMIZ1, DUSP5, AHNAK, ASB5, CROT, PWP2, ATP6V1B2, TNIP2, PLCE1, ALG5, FAM241A, METTL8, TBL2, REXO2, CISH, AP4B1, TEF, TREH, ALKBH5, MGLL, STX1A, CD80, AKT1, ZUP1, ST8SIA1, DAPK1, EID2, ANKRD28, CCR5, ADTRP, HCN2, PRKAR2A, MRPL11, DUSP4, EYA2, CYP4A11, METRNL, ZC3H13, SEC14L1, TCF7, GSN, MTFR1L, TOX, DTX4, PLA2G4C, SC5D, ARPP21, DDX39B, ACP5, FCMR, SLC25A1, DDIT4, DIRAS3, MVD, ANKRD34A, ZCCHC9, HAPLN4, IFITM10, AGPS, ERGIC3, MFSD6, SNRNP48, CPN2, MPC2, LYN, ITGB6, ITIH5, ZNF441, ST3GAL2, CHMP1B, PRDM1, PDE6D, CTPS1, MRI1, ANKRD12, OLIG1, TAP1, MBOAT4, FAM162A, NLRC3, FEZ2, CD99, RABGEF1, ZDHHC14, SIPA1L3, GNPAT, C1S, YBX3, ZCCHC18, FAM135B, CLDND1, EHD1, RNF152, TNFRSF9, EXOC6, CBL, HEXIM1, MRPS12, IMPA2, NLRX1, FHL2, PRKCQ, QNG1, UTP25, CD79B, HS1BP3, PARP12, MRPL57, NOP58, SPACA1, TFRC, C1orf174, SCRN3, PITPNC1, CBX7, TPGS2, STARD4, L1CAM, RAP1GAP2, MAN2B1, PI4K2B, PPIB, RAB5IF, ARHGEF28, PCNX3, SLC12A7, CNGA1, ADAMTS3, PAK1IP1, CCDC102A, ZMYM2, SOWAHA, CTSL, GINS4, VPS33B, IKZF4, NCK2, SIAH1, ATP13A3, SORT1, OASL, ZNF346, COQ10B, ABT1, AFP, RUSF1, TTC7A, DLG2, RORC, ZCCHC13, RFLNB, ACTR3, ZNF18, ZBP1, EFL1, TMEM109, NECAB3, PAX9, H2AC14, ANKRD44, RIPK3, KIRREL1, DPP4, PRKAB2, EME1, TASL, ARF6, B3GAT2, FXR1, CRTAM, ABHD12B, FRMD6, IFIH1, KDM1A, RSAD2, PLAUR, CMTM6, ZSWIM4, HLF, KDM2B, SCNM1, ETV5, BCAT1, USP5, NACAD, SLC25A33, CLIC4, CRYBG1, SCMH1, CCDC70, ITGA3, ISG20, DRC1, RHOBTB2, PON3, ANKMY1, SERINC5, DGCR6, CBLB, ABRACL, RAB3IP, TIMM23, BATF, WDR33, TAF2, BSCL2, HEMK1, SPON1, EVL, BBOF1, UPF1, CAPN2, MTHFD1L, HSPA2, AHCYL2, USP18, NTRK3, THRB, CCNB3, ASF1B, DDIT3, CYP3A4, KNL1, JUNB, PER1, SELL, NR1D2, ZNF334, CD47, LZTR1, CACNB3, MFAP3L, ZNF229, MAD2L1, MAP4K3, ZNF34, GSAP, ERBB4, TPX2, SYNGR2, PIP4K2B, PIAS2, IFT140, AVPR2, RPGR, SESN1, SGTB, ANKS1B, RNF26, MYH10, ITPK1, SLCO2A1, ARHGEF16, IL12A, CYC1, RPUSD2, CYP2E1, CDC14A, HTATIP2, ANKFY1, ILF2, ESR1, UBE2J2, GPATCH2L, USP48, KIF13B, CEMIP2, CNOT3, WLS, YBX1, IRAK3, TGIF2, CERK, HDAC9, ARHGAP5, TSPAN6, TMEM223, SNU13, MED7, ATP5PB, RORA, TERF2, CD40
Column: 41467_2021_22975_MOESM7_ESM.xlsx-4_Genesets_used-Unnamed_21
Caption: the core eTreg cell genes, including BATF, CCND2, CCR8, TNFRSF18, and VDR, (Supplementary Data **4**)  Supplementary Data 4

Genes (324): ANAPC5, EFEMP2, PNPLA4, NAGA, POLD3, SLC2A9, CDK16, ARHGEF16, WLS, PDE5A, NFKB2, PRSS50, ANKRD45, OASL, NUSAP1, AURKA, LGALS3BP, CERK, CNOT8, NEURL1B, SFRP2, DPP4, AKAP12, TSPAN32, ANKRD54, KGD4, CENPP, VLDLR, TAP1, FASLG, KIF2C, SF3B2, TIMM13, INPP5E, SOD1, TMPRSS6, SRGN, HSPA13, RPL7L1, RCN1, BMAL1, TG, SGPL1, RFC3, RPL19, CPNE4, PFN3, LY75, FGL2, PIP5K1B, PAK1IP1, PARL, RSAD2, ENTPD1, GNA15, TMPRSS4, YIPF3, RAD54B, CCNL2, RRAGD, DNAAF4, TMPRSS3, GBP4, NAMPT, RIMOC1, GNPNAT1, CECR2, ITGB5, HIVEP3, XKRX, ARIH1, PCNT, ALOX5AP, ADAMTSL3, ASIC1, TMEM38B, TOPBP1, MORC4, KMT2E, EEIG1, RBM41, SMC5, TAF9B, ZC3H13, GSTT2, TRPM3, GCSH, MSL1, RREB1, ARC, NFKBIE, PNP, FAM163B, SORD, MYDGF, ENOPH1, RHEBL1, STAC, TRIM63, NFKB1, ZNF285, POLR1H, EIF4B, LPAR6, ZNF341, GLDC, HLA-DRB1, BCL2L1, KCNMB4, METRNL, DDX60, PHF6, UQCRFS1, APOL6, RIT1, SPICE1, GRIN1, RHOB, DTWD1, RABGAP1L, RBBP7, VWA5A, ZNF211, PLEKHA7, HSPB1, KIAA0040, VCAN, DKK3, CEP83, WDHD1, CHSY3, PRKD2, VEZF1, ZMYM4, SPAG9, PEMT, IL1R2, ZDHHC7, NMNAT3, CASP4, CYRIA, UQCR11, ATP6V1D, REPS1, TRANK1, KY, CD38, CACNA2D3, HDHD3, HERPUD2, FAU, LIPJ, ARPP21, VAV2, AMIGO2, ST6GALNAC1, SACS, DCP1A, EIF2B4, IGF2BP1, EMP1, PMEPA1, DNAJC15, TXK, TTC3, SYT11, USP51, GNL1, CDKL1, HAGH, RBMX, ITPR2, HOPX, RAB13, ASCL2, TDRKH, TRIP13, NR2C1, WNT7A, SIKE1, PSMA5, CCR9, DLG3, SEMA4F, SOCS3, CCS, LAYN, CCR6, MS4A3, IKZF2, ALDH16A1, ZCCHC9, ATAD2, TMEM71, SOHLH2, ZMIZ2, H2AZ1, GPR68, PWP1, OGA, CD200, SYNPO, PTMS, ZBED6, ALDH1A1, NBEA, NXPE3, PXYLP1, ATP2B1, BLVRB, CA5B, FABP5, FOXL1, MBOAT1, C10orf88, APBA1, NEB, CD302, FAM184A, PPIL1, GRIK2, C3orf62, ACP3, TSPYL2, C5orf47, STX7, FBL, PLSCR1, UBAP2, CXCR4, GATB, SFRP1, ARHGAP35, LSM14A, ABHD3, APOBEC1, HIF1A, SOWAHA, ANKRD12, IRF4, ANXA1, NRK, DUSP11, CTSC, KRABD2, CXCL1, SPATA19, ABTB2, COL6A2, MMP15, GBP7, UBL4B, CD70, ICOS, GHR, ARRDC3, SLC48A1, ACAA2, CERS6, TESK2, PROB1, ACAP1, LAP3, AHCY, DENND4A, STK26, MCM4, E2F1, USE1, ECT2, CRYM, CASP9, MLH3, NBPF10, HTRA2, SGK1, PRKCSH, TSPAN11, EIF2B2, CBX7, KRT23, ATXN1L, CD244, TNFRSF9, FST, STIL, AGA, CCT5, ATXN2, SSH1, ARL4D, ABCB9, SCAMP2, TLE5, ULK1, RSF1, GLG1, SELL, PTCHD1, NEIL3, TNFRSF1B, CDK14, LYSMD2, DOCK7, TOM1, TMEM154, SCRN3, IL12A, VPS18, SORCS2, FKTN, NFE2L2, SEC24D, FLVCR1, SLC20A1, CYP2S1, HOXD3, IFI27L2, PPCDC, SPC24, BMP2K, ADGRL4, FOXN3, NAXE
Column: 41467_2021_22975_MOESM7_ESM.xlsx-4_Genesets_used-Unnamed_22
Caption: the core eTreg cell genes, including BATF, CCND2, CCR8, TNFRSF18, and VDR, (Supplementary Data **4**)  Supplementary Data 4

Genes (331): RSBN1, ANKRD45, IRF7, CISH, IL12RB2, CTSF, LRRC61, TPP1, ECE2, PRSS12, SASH3, PGLYRP1, CCL24, MFHAS1, PTGER2, VANGL1, HERC6, ZNF329, ZAN, SH3RF3, HNRNPC, PSTPIP2, ATP8B2, DUSP16, CDKN1B, YPEL5, TMPRSS5, ROCK2, BTN1A1, GAL, CD2BP2, AHCYL2, PPP6R1, GRINA, ATXN3, SYCP3, AURKB, GPR183, KERA, ALDH18A1, SGMS1, ARHGAP20, CASP7, CD80, PEX5, BAG2, EVI2A, RBBP7, ART3, CDH23, MRPL50, TWF1, CDC25B, METTL1, ANKRD52, SFXN4, KRT14, CSTF1, WARS1, DUSP4, TAP2, COX5A, TRIM25, THOC7, EBI3, EIF3A, ZCCHC13, SLAMF7, SNIP1, RIGI, ARHGAP21, NCAPG, ISG15, DFFB, MYBPC1, CPT1A, TNFRSF9, MTFR2, MUC16, SLC35D2, S100A11, ZNF324B, ICMT, NOP58, IL6ST, CDK2AP1, TSPAN1, SERPINB9, ACSS1, CISD3, ACP2, H2BC4, AP4B1, CD200, TDRP, C6orf132, GLRX5, SMPD2, TDRD3, ABCA1, IFI27L2, RAMP1, IL37, RO60, PXMP4, SESN1, ASGR2, EIF4E3, MCOLN3, ARL4A, MINDY3, ZNF253, MARVELD3, SSR3, HSD17B4, CCND2, DYRK2, IL18R1, TDRD6, ITGAE, NRARP, RAB39B, TMEM229B, GPR146, AP1S3, INPP1, IL10, TPRG1L, UNC93B1, NOG, GABBR1, NSG2, PCBP3, EFCAB14, GPRC5A, ELOVL5, SOCS2, CD160, H2AC6, CBX4, ITGB8, MED7, B9D2, TSPAN13, MAFF, BCL3, CD69, ARHGEF12, MPZL1, TASP1, PSMA1, HMMR, CPOX, S1PR5, PRKCSH, TMEM82, NFIB, ILDR1, CPD, EPHA4, UBXN2A, BCL2L12, TRAPPC8, RBM14, PRKCD, SPACA9, PITRM1, SCCPDH, POLD1, PLCG1, LLGL2, CXCL3, VAMP5, MDM2, PRELID2, TCTA, PIM1, BUB1B, EIF5A, AKAP7, HDAC6, CLIP2, TMEM176B, TNNT3, B3GAT1, PPP1R21, RPL31, HCST, ITGB2, BATF, MX1, CERK, MPP1, MIDEAS, TMEM132A, FOXS1, EXOC1, NLRP9, TMEM71, HS3ST3B1, BEST1, WFDC9, NFIA, ANAPC1, AHR, CALHM2, CLTA, TRIM39, IFITM10, CAPNS1, FLNB, IFNGR2, ISG20, CTSE, RRP9, TAF4B, AKAP9, MIER1, ILF2, FAM168A, ZBED6, CUX2, SP9, FLT3LG, SLA, XIRP1, PTPRE, NAAA, SALL3, BRCA1, TMCC3, ZNF239, EGR2, SPAG4, ALDH1L2, CCDC146, PSMC3, GABPB1, ARHGEF16, PWWP2A, GALT, MCOLN1, RABGAP1L, GNB2, ALDH16A1, SMAD5, LONP1, NAGPA, PATL1, PHKG2, PSME2, LMBRD1, DNM1L, TUBA8, MYD88, POLK, PCMT1, PLEK, FIG4, ZNF28, ENC1, EPB41L2, BIRC5, SHMT2, SPRY2, SLC25A23, TM6SF1, ARL10, PLSCR4, RAB12, MYO9B, SYDE1, HDGF, HPSE, METTL23, EVC2, SLC29A1, CNTLN, TPP2, KRT79, UBR7, TUBB2B, ID1, ARIH1, ASPM, ZNF230, DDX1, MRAS, PXMP2, PAPPA, MATN2, SMC4, PER1, PPFIA4, CELA1, AOC3, PPP1R15A, ITGB5, SNF8, IL27, TGFBR3, GLOD5, POLE2, PRDX3, SLC7A11, LKAAEAR1, IL17B, CROT, UTRN, FGFR4, COPE, SLC25A53, LIG1, NCAPG2, RGS2, CDKN1C, DYRK3, RXRA, TDRD7, ACLY, NDUFV2, CDC14B, IFT140, TMEM47, ADGRL1, ZNF654, CD27, MORC4, FPGS, ADD3, TIMP2
Column: 41467_2021_22975_MOESM7_ESM.xlsx-4_Genesets_used-Unnamed_23
Caption: the core eTreg cell genes, including BATF, CCND2, CCR8, TNFRSF18, and VDR, (Supplementary Data **4**)  Supplementary Data 4

Paper: PMC8113485 (part 2 of 23)
